Paper: PMC6786094
Source: Rummagene, which extracts columns of genes from supplementary tables. Genes are given as human symbols even where the study used another organism, and not in the table's order.

Column: fgene-10-00902.nxml--Gene_symbol
Caption: were selected for RT-qPCR verification. The primers used for these genes are listed in **Table 1**  Primers used for RT-qPCR verification of the RNA-Seq dataCCL19OSMRALOX5FABP3ApoA1CYP19ALPL
Genes (5): LPL, OSMR, CCL19, FABP3, ALOX5

Column: Table_2.xls-Differentially_expressed_genes-Unnamed_10
Caption: respectively, in chickens with the highest level of yolk cholesterol ( Figure 1 and **Supplementary Table 2**)  Click here for additional data file
Genes (592): RCOR1, LCP1, COL14A1, HPSE, MRTFB, IL16, NCF4, DDO, ADAMTS17, P2RY13, PLEKHB1, ASPHD2, SEC24D, GAP43, LVRN, RCN1, IFI30, GFRA2, C3, TLR7, MFAP2, KCNJ8, TRIM36, BCHE, CD74, LMNB2, LCP2, NCF2, MGST2, OBSL1, VAV3, SRGN, PIK3CD, ADRB2, SERPIND1, ST6GALNAC3, SCN4B, ITGA6, CD180, PRTG, GPR34, DSCC1, COL26A1, LUZP1, LMBRD2, GALNT6, FLVCR2, DRC4, SMPD1, PLA1A, SHMT1, MZB1, MYBPC3, KCTD1, KIF14, CD40LG, GOLM1, RAC2, PSD2, DOK3, PLEKHG1, EBP, SV2B, CRYAB, IL7R, TBXAS1, LY86, PHIP, SPTLC3, TMEM88, HOXA2, LY96, DHRS3, AKAP11, CSF3R, HSPB7, NTN1, PTK2B, SLC25A21, RUNX3, TSPO2, KIF24, FABP3, C1QC, MAFB, SAT1, SNX18, TTK, CDK14, FES, NPL, CRYBB3, ARRDC2, DPY19L3, GPRC5B, DRP2, MGP, MYO5A, DIAPH3, AMPD3, GYPC, SNX33, ITGB2, TMTC4, SLC38A1, FXYD6, IFT43, GPR65, CRTAM, INPP5D, CD3E, BTK, TET3, TRPC4, IRF5, PACSIN1, CARD9, HRH4, GJC1, PTGS2, LYRM2, TGM4, PROCR, WDFY4, KCNA3, BBX, MYOM1, PPDPF, SCIN, NEO1, ERCC6L, TAGAP, ZP1, PPP1R14C, KIF20A, ASCL4, PTBP3, TMEM47, NCKAP1L, CREB3L1, KIF11, DNASE2B, ZC3H12B, IKBKE, IL2RG, ZBTB11, GPX3, BCAS1, SCML2, USP42, OGN, BHLHE23, ZPLD1, TOP2A, TCIM, CACNA1E, EDN3, INTU, GABRA3, PER2, OSMR, ZRANB3, KLF15, BRIP1, ELOVL7, MMP9, PCDH19, KDF1, ANKFY1, EEF1A2, ST3GAL1, FLRT3, EGLN3, RILP, KIAA1549, ZNF821, FOXN2, PITRM1, RSPO4, MFSD12, MFNG, CNR1, TRPS1, ADAMTS3, NCF1, BNC2, CENPM, DNAJC6, PTTG1IP, METRN, NICOL1, FBXO4, ITIH6, TMEM72, APOA1, RBM47, LAPTM5, CYTH1, CRYBA1, PPM1F, CENPN, LRG1, SLC66A1, RASSF5, AQP9, GRM7, PSTPIP2, ANKRD1, DSP, NLRC3, AP3S2, GDF11, SLC29A1, RGS1, SLC2A6, AFMID, SNAP91, TNS4, ARHGAP20, ARHGDIB, RGS4, TERF1, CYBRD1, LIN54, LNPEP, GPR171, ESR1, AIFM2, C8G, MYO3A, FANCF, ITCH, VIP, PPFIA2, SLC31A2, SLC40A1, HMMR, CALHM6, KIF15, SNX8, ATP7A, ABI3, PTGDR, SPI1, FANCL, CPN2, ALB, HACD4, TRPV4, C12orf75, HCLS1, ADAP2, SMIM8, C1QA, CCNF, TNNC1, ESYT3, SNCB, MIDEAS, AOAH, BTBD3, DCTD, TOM1L1, FEM1C, SMIM3, COL8A2, CST7, SLA, BAAT, DPP4, BUB1B, LMNB1, PTGFRN, FADD, CAMK1D, ADAMTS5, GNG11, ACP5, CD86, DTL, CCR5, LGALS3, IL18R1, CDCP2, MATN4, SYK, MAD2L1BP, CDC45, PSTPIP1, TNIP1, CARD11, IDE, SMC4, GP1BB, KIF21A, CASP8AP2, SAMD11, CASR, JUND, ESYT2, IQSEC3, PLEK, SLC35F1, TMPRSS13, MLXIPL, PROK2, CNTF, FBN2, SYNPO2L, NUF2, SLC11A1, DACH2, NCAPG2, TSPAN18, B2M, EVL, FTCD, PKP1, NALF2, MPEG1, INPPL1, CYTH4, ST6GALNAC2, ANKRD52, PTPN7, C1QTNF5, STK10, PPP1R17, RDH10, FTH1, TTC32, HINT2, BEND6, FZD3, HOMER2, SEC61A1, DRAM1, APOBEC2, LPL, BLNK, TIPARP, GPR18, TMEM268, CEP135, PTCH1, ALOX5AP, GMIP, SASH3, MAB21L1, HCN4, CYP19A1, ADGRG5, SUZ12, SHCBP1, MARCO, LBH, F13B, UPP2, ADAMTS15, PLCXD1, ACKR5, CASP10, SOCS3, CX3CR1, RAB39B, GLDN, LITAF, ANGPT4, CD83, B3GNT4, MELTF, IL6R, DOCK2, TGFBRAP1, SLC6A15, GLI1, SMOC1, CHAC1, SLC35F4, F13A1, XRCC5, FABP5, TET2, LCAT, LOX, FBLN7, TLR4, MERTK, CYBA, FLRT2, MATK, CENPF, JCHAIN, C3AR1, TOR3A, S100A8, NPY, GOLGA1, TTC39C, DES, PIK3R5, GZMA, TRIM63, PCBP3, USF3, DAPP1, ALDH1L2, LCK, IGF2BP3, FAM184A, NFATC1, C2CD3, IGSF6, DCLK3, TIGD3, TMEM196, ADTRP, SOX10, COASY, ERMP1, KBTBD11, CD79B, CACFD1, EGR4, C1orf116, PIANP, G6PC1, CEL, PAQR5, TPX2, BATF3, RHOB, PRIM2, FBP1, DKK3, RTKN2, TENM1, SNX13, WT1, MBOAT2, AXDND1, DEF6, MYO1F, ACBD7, CUZD1, SMAD6, SLC39A8, COXFA4L3, FAIM2, TBC1D5, CCL5, MLXIP, CCL19, IFITM5, RASSF2, DHX29, MYRF, WSCD2, SLC29A4, ZNF804A, PCK1, DENND3, KIF1B, IKZF1, CD5, G2E3, CORIN, ASS1, LIX1, SYNPR, ATOH8, RICTOR, TPPP3, MYBL1, IL1R2, SLC35G1, MOB3B, SRCIN1, SAMD12, CDKN1B, TXK, SGK2, MYO1G, ABCG1, PTPN6, CYGB, USP24, PROX1, DLGAP5, TRAF3IP3, ARHGAP45, CWH43, PRUNE2, ZBTB16, S100A13, CRB2, DPF3, TNFRSF21, COCH, E2F3, ORC2, DCP2, CYBB, USP53, INSC, HTR1B, FABP7, NCAPG, ALOX5, KREMEN1, GADD45B, MPZL2, CIT, AQP11, RBL1, GAS2L3, DISP2, JAG2, RASD1, MPL, GLT8D2, MYOM2, RPL34, ST6GALNAC1, ADCY7, ZNF367, POP1, ITGB4, ATP13A5, ADAMDEC1, PTN, CIP2A, ARHGEF28, HBEGF, RAB37, CABP2, SLC5A5, KNTC1, KERA, EMILIN2, RBP7, HTR4, NTM, GPR174, CHAF1B, PKIB, XDH, IL18, F10, ELMOD1, FBN3, RNF122, ADGRG3, C1orf115, NUAK2, NAAA, APBB1IP, ELMOD2, FAM110D, FREM2, PLA2G4F, TLL1, C1QB, DNMT3B, PTPRC, NFX1, SLC27A1, CSF1R, SLC22A16, PCYT2, BLK, CD59, SH3BP1, ADAMTS2, MAN2A1, WDHD1, CTSS, CCL4, RNF43, RXRG, CCNA1, SFRP4, B3GNT2, PTPN14, RGS18, DHRS13, GCNT4, NDC80, SMC2, PLPP7, IHH, CD8A
